Source: Rummagene, which extracts columns of genes from supplementary tables. Genes are given as human symbols even where the study used another organism, and not in the table's order.

Genes (306): CSAG3, CC2D2B, CEACAM7, POF1B, C2orf15, SEPTIN4, PLXNB3, SERPINE1, TRABD2B, TMEM64, PEX19, AKR7A2, MAGEA10, PADI1, PDE4D, CEACAM19, LILRB3, VMP1, CTAG2, WDR86, TBX18, NOTCH4, REC8, CCN2, LRRC32, DUSP5, DCDC2, GCNT3, PNMA3, ERICH5, PRG4, WNT2, ABCA7, IL1A, IL10, HOXC6, MAPK11, AMOT, NDRG2, PTGS2, SMIM35, PARS2, GRIK2, STBD1, ALAS1, ATP1A3, CPLX1, MUC2, MYLIP, LDLRAD2, CST1, FAM20A, STRA6, CPZ, TNFRSF10C, TMEM97, NR4A1, SOCS3, H1-0, ESYT1, DUSP1, COL10A1, PIWIL3, KCNJ2, CPS1, BMP1, COX4I2, BCAR3, APH1A, BGN, NTS, TOP2B, RND1, SLC39A6, SELE, AKR1C3, CTRL, AKR1B10, BCL3, MYCL, EXOC3L1, RPS27, PTPRT, CXCL1, PIGR, SLC39A2, VGLL3, MAN1C1, ALDH3A1, TUBB6, GSDMC, KCNH5, OSGIN2, RBM15B, ACVR2B, PLK3, EGR3, MRS2, HSD3B1, GNL3, EGR2, SLC30A2, MBNL3, FITM1, SFRP4, TMEM44, TMEM255B, RASL11B, TNFRSF10B, UCN2, STK3, JUN, SPINK5, IER3, SULF1, MAGEA12, TEX261, FOSL1, TPPP3, MMP13, SLC4A11, SLC3A1, SLC9A2, LGR5, ERVV-2, TLDC2, PTP4A3, TBC1D3C, SLC17A5, INMT, MSH2, THBS1, LOXL4, ATF3, GSG1, MKRN3, PLEKHF2, SOWAHB, LOC400499, PPP2R2C, ADAMTS4, EGR1, PTHLH, HADH, DUSP10, PPM1N, BTC, PAIP2B, LY6H, TNFRSF6B, FOSB, EGFL8, CREB3L1, SCUBE3, FGR, CPT1B, CLDN9, TGM1, IL6, GAD1, DSG3, GDPD5, HS6ST3, RND3, CYP51A1, TEP1, NFKB2, SYN2, DUSP16, ACSM3, SHC2, CEL, ITGA3, ISYNA1, C2orf72, SEMA5A, GRHL3, NIPAL1, NOTCH1, CXCL2, PPP1R3C, TRIB2, ANXA10, VWCE, LOC102724197, BEST1, COL2A1, ADGRG6, RASD1, VCX3A, HMGCS1, NNMT, ADAMTS9, SAA1, BHLHE40, SERPINB3, PGF, ADAM8, CSDE1, SC5D, FMO1, ERBB3, ATP1A4, RGS2, SLC2A3, ALMS1, HBEGF, HSPA1A, HSPA12A, FAM181B, FOS, RASSF9, COMP, NADSYN1, CUL9, CCN1, TAMALIN, FAP, ZFP36, COL11A1, STAC3, ACAN, SDR16C5, LIF, OSM, CDH3, FAM193B, RGMA, PDLIM7, HLX, EPN2, SPCS1, SLC17A9, LOC107987433, LCAT, COL1A1, TERT, AHI1, TMEM88, CACNG4, CYB5A, PLPPR3, APPL1, TMEM52B, MEDAG, HOXD9, TNFAIP3, SERPINB13, SPOCD1, VTCN1, RGS1, CIITA, COL7A1, MRPL41, COL5A1, ADRA2C, RTEL1, ZC3H12A, CRISP3, C11orf96, ADGRG2, THY1, FOXO4, RTN2, DUOXA2, FRAS1, SYNC, C1QTNF12, TIMP1, ARC, NR4A3, SULT1C2, MICAL1, ZBTB42, INHBA, POMGNT2, ZNF704, ANO9, KRTAP3-1, FDFT1, FSCN1, NHSL2, CEBPA, CNTFR, EPHA4, EFCAB8, TNNT2, HK3, PHLDA1, EN1, SAA2, MYO7A, SLC38A5, SNRNP40, MUC4, CSMD1, SMARCC1, COXFA4L2, RAP1GAP2, GPR78, CSAG1, MAP7D2, TPPP, C2CD4B, TENM1, MYEOV
Column: mmc2.xlsx-Table_S4_Differentially_expres-ID
Caption: cohort, we filtered out 308 differentially expressed genes (DEGs) between response and resistance samples (**Table S4**)  Table S4. Differentially expressed genes between response and resistance samples in NAC.NICB cohort, related to Figure 3

Paper: PMC9729796
